Paper: PMC12602820
Gene lists read by software from the paper's tables and supplementary files (Rummagene). Names were converted to human gene symbols, whatever the organism studied; row order is not kept.

Column: 12672_2025_Article_3903.nxml-Table_2-IDs
Genes (8): ATP2A2 ATP5IF1 CRYAB FOXO1 INHBA LEP SNCA SRPX
